Paper: PMC8672105
Gene lists read by software from the paper's tables and supplementary files (Rummagene). Names were converted to human gene symbols, whatever the organism studied; row order is not kept.

Column: DM2021-5125643.nxml--TFs
Caption: 0.05, 13 lung cancer-specific TFs displayed remarkable associations with lung cancer outcomes (Figure 2(a); **Table 1**  Univariate Cox regression models identify prognostic lung cancer-specific TFsARNTL2VAX1CENPASATB2GFI1BFOXM1E2F7HLFTFAP2AZNF750HMGA1NPAS2CTCFL
Genes (13): BMAL2, CENPA, CTCFL, E2F7, FOXM1, GFI1B, HLF, HMGA1, NPAS2, SATB2, TFAP2A, VAX1, ZNF750
